Source: Rummagene, which extracts columns of genes from supplementary tables. Genes are given as human symbols even where the study used another organism, and not in the table's order.

Genes (21): IFI6, RIPK1, FAS, MAVS, ISG20, IFI44L, IFIT2, IFITM1, ARG2, CMPK2, XAF1, TLR3, MX1, SAMD9L, IFIT3, TICAM1, CXCL3, ATF3, TAP1, IRF7, IFIT1
Column: main.nxml--Gene_symbol
Caption: tools identified TLR3 and TICAM1 as part of the top five upstream regulator genes (**Table 3**)  Top five upstream regulators and target moleculesTLR3MAVSIRF7TICAM1PPARD

Genes (5): PPARD, TLR3, MAVS, IRF7, TICAM1
Column: main.nxml--Upstream_regulator
Caption: tools identified TLR3 and TICAM1 as part of the top five upstream regulator genes (**Table 3**)  Top five upstream regulators and target moleculesTLR3MAVSIRF7TICAM1PPARD

Paper: PMC4880795
